Paper: PMC11131080
Gene lists read by software from the paper's tables and supplementary files (Rummagene). Names were converted to human gene symbols, whatever the organism studied; row order is not kept.

Column: main.nxml-Table_2-Gene1
Genes (9): IL10, IL6, GAPDH, OCLN, CLDN2, PTGES, TJP1, CLDN1, PTGS2
